Paper: PMC7131892 (part 37 of 222)
Gene lists read by software from the paper's tables and supplementary files (Rummagene). Names were converted to human gene symbols, whatever the organism studied; row order is not kept.

Column: NIHMS1554664-supplement-Sup_DataSet_5.xlsx-GO_SCZ-Unnamed_121
Caption: top of the list by performing an incremental enrichment analysis (Methods, see Supplementary Data 4–**5**)  Supplementary Data 5 Gene ontologies of brain disorder risk genes based on cMAGMA
Genes (55): ABAT, ALDH1L2, ANKLE1, ATP5MGL, CACNA1A, CALM2, CATSPER1, CDC20, CIAO2B, CTDNEP1, CTNNBL1, DDB2, DLGAP5, DRD2, EEF1E1, EGFR, ERBIN, FHOD3, GPR37L1, HECW2, HOXD13, KCNC3, KIF2C, KIF5C, KRT34, LOXHD1, LRRK2, MMP16, MSX2, MYH11, NOVA1, NPPA, NR4A2, PDE2A, PDE3B, PHF12, PKD2L1, PRDM14, PSPH, PYDC1, RAB34, RABEP2, RAD50, RYR2, SF3A3, SLX4, STAR, TFAP2A, TFCP2L1, UAP1L1, UBQLN4, UTP6, WNT10B, YEATS4, ZFAND5

Column: NIHMS1554664-supplement-Sup_DataSet_5.xlsx-GO_SCZ-Unnamed_122
Caption: top of the list by performing an incremental enrichment analysis (Methods, see Supplementary Data 4–**5**)  Supplementary Data 5 Gene ontologies of brain disorder risk genes based on cMAGMA
Genes (54): ADAMTS3, ADPRHL1, ALKBH2, ANKLE2, APC, ATP6V0E1, AZGP1, BMPR2, C1QTNF4, CACNB3, CEBPG, CHRNA7, CRH, DVL1, E2F8, EIF3C, ELMOD2, EMX2, EPHA1, FHL2, GHR, GOT2, HERC6, HSPA2, HTR3B, HYAL3, KATNAL2, KIF14, KRT33B, MINK1, MTHFD1L, MYO18B, NFKB1, NOTCH1, PDGFRA, PDLIM4, PID1, POU2F3, PRIM1, PRUNE1, PTGES3L-AARSD1, PTPRF, RBM38, RPL8, S1PR1, SIN3B, SNTB2, SPHK1, STAB2, SUFU, SUPT5H, TBC1D9, TCN2, TPRKB

Column: NIHMS1554664-supplement-Sup_DataSet_5.xlsx-GO_SCZ-Unnamed_123
Caption: top of the list by performing an incremental enrichment analysis (Methods, see Supplementary Data 4–**5**)  Supplementary Data 5 Gene ontologies of brain disorder risk genes based on cMAGMA
Genes (52): ABCC5, ANK2, ASL, ATF2, ATP6V1C1, BMAL1, CABP2, CACNA1A, CARF, CD19, CDH2, CDK5R2, ERLIN2, FOXA1, FOXO1, GAK, GATA3, GBA1, GORAB, GRIK4, HERC5, IL2, ITGB4, JAM2, KCNN3, KDM4B, LARP4, MEIOB, MTARC1, MTHFS, MYH15, NAA11, NFKB1, NSD2, PAPSS2, PARP14, PGM5, PIK3R4, PIN1, RGS6, RGS9, ROR2, RPS27L, SEPTIN2, SPARC, SRRM1, TBX3, TUBG1, USP30, USP35, VIPAS39, XRCC6

Column: NIHMS1554664-supplement-Sup_DataSet_5.xlsx-GO_SCZ-Unnamed_124
Caption: top of the list by performing an incremental enrichment analysis (Methods, see Supplementary Data 4–**5**)  Supplementary Data 5 Gene ontologies of brain disorder risk genes based on cMAGMA
Genes (53): ADGRB3, APAF1, APPL1, ATP8A2, BCL9, BLM, BOLL, CALR, COL4A3, CYP27C1, DIAPH1, DNAH1, EIF4E, F2, FBXL5, FGF8, FGG, FICD, GABARAP, GABPA, GAD2, GAR1, GPM6A, HAT1, HCN3, KLF16, MAP3K7, MYBPC3, NOL9, NTRK2, PELI3, PI4K2A, PIK3R1, PKMYT1, PP2D1, PPARGC1A, PRDM5, PRLR, PRPF38A, RAPGEF2, RGS7, RNF185, RPL26, RPS23, SEPTIN4, SHCBP1, SNCA, SRC, STAT5A, SYTL1, TADA3, TYSND1, XRCC2

Column: NIHMS1554664-supplement-Sup_DataSet_5.xlsx-GO_SCZ-Unnamed_125
Caption: top of the list by performing an incremental enrichment analysis (Methods, see Supplementary Data 4–**5**)  Supplementary Data 5 Gene ontologies of brain disorder risk genes based on cMAGMA
Genes (53): ADAP2, ADCY9, ADH7, AEBP2, AKR1C2, ARFIP2, ATG7, ATP6V0E1, BCL2, BHLHA15, BLM, BRAF, C8A, CDYL, CIB4, CNIH3, CRIM1, CRIP1, CUL4A, DLG2, DNAH6, DNAJB8, DUSP8, EHD1, FEZ1, FHOD3, FRG1, GALT, HADHB, HDAC1, HEY2, MAPT, MYO10, NCK1, NUP98, OTP, PPAT, PSEN2, PTPN2, RDH10, RPP14, SHCBP1, SPINK5, SRPK2, SSBP4, SUFU, TAF4, TRIM67, TUBD1, TUBGCP6, USP15, ZNF354A, ZNF804A

Column: NIHMS1554664-supplement-Sup_DataSet_5.xlsx-GO_SCZ-Unnamed_126
Caption: top of the list by performing an incremental enrichment analysis (Methods, see Supplementary Data 4–**5**)  Supplementary Data 5 Gene ontologies of brain disorder risk genes based on cMAGMA
Genes (54): ABCB6, ARHGEF17, ASCL1, ATF4, B9D1, BBS12, BRSK1, CACNA1C, CACNB4, CRPPA, DKK1, DNASE1L3, EGLN1, EME2, FER, FGF2, GON4L, GTF2H1, HDAC3, ID4, INPP5K, JUND, KCNB1, LARP1, LIF, MDM2, MERTK, NDUFA7, PDE3A, PDGFRA, PELI2, PPHLN1, PPP1CC, RAB5A, RAD23B, RASA3, RHBDL2, RPF2, RPL29, SCN1A, SEPSECS, SIPA1, SLC26A5, SPHK1, STC2, SYBU, SYNCRIP, TAOK2, TBX2, TPK1, TRIM13, TRIM28, TTLL6, USF1

Column: NIHMS1554664-supplement-Sup_DataSet_5.xlsx-GO_SCZ-Unnamed_127
Caption: top of the list by performing an incremental enrichment analysis (Methods, see Supplementary Data 4–**5**)  Supplementary Data 5 Gene ontologies of brain disorder risk genes based on cMAGMA
Genes (53): ADIPOR1, ALG12, ANK3, AREL1, C1R, CERS1, CHD7, CNTN4, CXADR, DHX9, ELP4, EXO5, FBXO32, GID4, GLI1, GRHL1, HADH, ID3, INSM1, ITGB4, KAT2B, KIF5B, MADD, MAGI2, MERTK, MPST, MZT2A, NLRP3, NR1H2, OGDHL, PAPOLB, PAX3, PCYOX1, PDX1, PRKAR1A, PSMG2, PTPN11, RINL, RND1, RPL12, RPS3, SCUBE1, SIK3, SLC4A10, SLC8A1, TBX3, TBX4, TIRAP, TOP1, TUBG1, UBXN2B, USP37, ZMIZ1

Column: NIHMS1554664-supplement-Sup_DataSet_5.xlsx-GO_SCZ-Unnamed_128
Caption: top of the list by performing an incremental enrichment analysis (Methods, see Supplementary Data 4–**5**)  Supplementary Data 5 Gene ontologies of brain disorder risk genes based on cMAGMA
Genes (52): ACE, ADH4, ADIPOR1, ANAPC11, ATP6V0D1, ATRIP, BICD1, BIN1, CLU, CNOT7, DAG1, EXPH5, FEZ1, FLOT2, GNG5, GRAP, HEY2, HOXB13, HOXB6, INO80, LIAS, LRGUK, LRRK2, MAP3K11, MRPS18C, MSH6, NHERF1, PEX5, POLR2J2, PRKAR2A, PTPRO, PTPRT, PUS3, RAB5A, RB1, RCOR3, RFX4, RGS7, ROCK2, RPL38, SHARPIN, SLX1A, SMDT1, THAP1, TMEM108, TNKS, TRA2B, TREX1, TST, USP44, VPS16, YDJC

Column: NIHMS1554664-supplement-Sup_DataSet_5.xlsx-GO_SCZ-Unnamed_129
Caption: top of the list by performing an incremental enrichment analysis (Methods, see Supplementary Data 4–**5**)  Supplementary Data 5 Gene ontologies of brain disorder risk genes based on cMAGMA
Genes (51): ACTL6A, ADAMTS13, AGT, ALDOA, ARK2C, ASF1A, BMAL1, CALM3, CARS1, CCT3, CDK9, CHRNA9, CKAP5, CRCP, DNASE1, EPHA5, EPHB1, FGF6, FIGNL1, FMN2, FST, GABRA2, GAD1, GATA2, GNAI2, GRIN2A, HMGB2, IFT20, INHBA, ISY1, KIF21B, KNSTRN, MRTFA, MTSS2, NAE1, NCOA2, P4HB, PFN1, PGAM5, PHOSPHO1, PROX1, PRPF4, PRPSAP1, PTK2B, PTPN14, SCRIB, SDSL, SNCA, TAT, TBC1D28, ZBTB7B

Column: NIHMS1554664-supplement-Sup_DataSet_5.xlsx-GO_SCZ-Unnamed_130
Caption: top of the list by performing an incremental enrichment analysis (Methods, see Supplementary Data 4–**5**)  Supplementary Data 5 Gene ontologies of brain disorder risk genes based on cMAGMA
Genes (51): ACCSL, ADIPOQ, AIM2, ANGPTL3, ARHGDIB, ARID1A, ATP6V1A, B9D1, BHLHE40, CD3G, CNTNAP2, CPAP, EGLN1, EIF6, FBXO15, FPGT, FZD4, GNG2, IVD, KDF1, KIF17, KRR1, LRP4, NCBP1, NIBAN2, NME1, PCSK7, POU3F2, PPTC7, PRKAA2, PRKD1, RAB34, RNF8, RPS6KA4, SGO1, SH2D6, SHC1, SLC27A2, SNCA, SPOCK1, SRGAP3, STAR, STIL, TANK, TDRD9, TRIM25, TTLL11, TTN, WBP2, WRN, ZFHX3

Column: NIHMS1554664-supplement-Sup_DataSet_5.xlsx-GO_SCZ-Unnamed_131
Caption: top of the list by performing an incremental enrichment analysis (Methods, see Supplementary Data 4–**5**)  Supplementary Data 5 Gene ontologies of brain disorder risk genes based on cMAGMA
Genes (50): ARHGEF12, ATP6V0B, BMS1, CDK5R1, CEND1, CHRNB2, CREB1, DSG3, DST, EHD1, ENTPD5, FLNB, FTCDNL1, GABRB1, GAS6, GJA1, GRHL1, H3-3B, HDC, HOMER1, LEP, LSM14A, MAU2, MYH10, MYH6, NKX3-2, NLRC5, NOP2, NOSIP, OMA1, PDE4B, PPIL1, PRDM13, RBBP6, RPL22L1, RTEL1, SCAP, SH2B2, SHCBP1L, SLA, SNAI1, SRD5A1, STAM, STRA6, SYBU, TBC1D30, TPH1, TPRN, TSSK3, WDR73

Column: NIHMS1554664-supplement-Sup_DataSet_5.xlsx-GO_SCZ-Unnamed_132
Caption: top of the list by performing an incremental enrichment analysis (Methods, see Supplementary Data 4–**5**)  Supplementary Data 5 Gene ontologies of brain disorder risk genes based on cMAGMA
Genes (49): ABCD3, APC, BIVM-ERCC5, CACNA1B, CDC16, CDC25C, CEP164, CLDN1, COP1, CPSF2, DDIT3, DHFR, DNAJB13, DSG1, DVL3, EGLN3, EIF2B4, ETFA, FGF18, FMC1-LUC7L2, FOXK2, GATA4, GJC3, GMNN, HPGDS, INHBB, KLF7, MDN1, MYCN, MYO10, NCSTN, NF2, PHACTR4, POLR2M, PRPF19, RPL5, RPL9, SIPA1L1, SOX4, STAC3, TBL1XR1, TERF2, TGS1, TOR1A, TRAIP, TRIM36, TRIM54, UTRN, WASF1

Column: NIHMS1554664-supplement-Sup_DataSet_5.xlsx-GO_SCZ-Unnamed_133
Caption: top of the list by performing an incremental enrichment analysis (Methods, see Supplementary Data 4–**5**)  Supplementary Data 5 Gene ontologies of brain disorder risk genes based on cMAGMA
Genes (48): ALPP, ARHGEF4, ASAP1, BYSL, CALHM1, CAPN2, CCDC66, CDC42SE1, CDK5R1, CDO1, CELF3, CEP126, CNEP1R1, DBR1, DSC3, EPS8L2, EXOC2, FOLR1, FZD9, GCG, GJA1, HASPIN, HPS3, IGFBP7, KIF14, KLF12, KMT5C, LIN7C, MYOF, NFS1, NIBAN2, NRG1, NUDT7, POLG2, PPIA, PRKCI, PTPRK, RAG1, RAX, RNF11, RREB1, SLIT3, SMAD4, SRF, TTBK1, TUBGCP2, UBR3, USP20

Column: NIHMS1554664-supplement-Sup_DataSet_5.xlsx-GO_SCZ-Unnamed_134
Caption: top of the list by performing an incremental enrichment analysis (Methods, see Supplementary Data 4–**5**)  Supplementary Data 5 Gene ontologies of brain disorder risk genes based on cMAGMA
Genes (47): ACE, ADCY1, ADORA1, ALPI, AMBRA1, BANK1, BCL6, CEP85, CLOCK, CSF1, DDX59, DDX6, DPF2, DRD2, DSC1, EFNB2, EGLN2, ERO1A, ESRRB, GAMT, GIPC1, HBEGF, IRX5, JAKMIP1, KIT, KLF15, LBX1, LCP1, LRRK2, MAP6D1, MARCHF4, NFIC, NRGN, NUDT21, OTOS, PPIG, PPP1CB, PSMB7, RASA3, RBP4, RPL39L, RUNDC1, SEPTIN1, STAR, STAT1, TBP, THNSL2

Column: NIHMS1554664-supplement-Sup_DataSet_5.xlsx-GO_SCZ-Unnamed_135
Caption: top of the list by performing an incremental enrichment analysis (Methods, see Supplementary Data 4–**5**)  Supplementary Data 5 Gene ontologies of brain disorder risk genes based on cMAGMA
Genes (47): ABCG2, ABHD10, ACOX1, AMBRA1, ANXA1, ASTN2, ATG3, BCL2L11, CHMP2A, CIRSR, CTSS, ENDOG, FIGN, FKBP1C, GJB2, GRIK4, GRIN1, GUCY1A1, HARS2, HEYL, HNF1A, IGFBP2, INPP5B, KAT2B, KBTBD4, MEN1, MSTN, MYC, MYO1G, NRG2, NUAK2, OR2A4, PAX8, PLXNB2, POU2F1, PPME1, PRKCD, PSD3, PTPRR, QRSL1, RASGRF2, RBP4, SLC17A8, SOCS3, SOX6, SUPT7L, TRDN

Column: NIHMS1554664-supplement-Sup_DataSet_5.xlsx-GO_SCZ-Unnamed_136
Caption: top of the list by performing an incremental enrichment analysis (Methods, see Supplementary Data 4–**5**)  Supplementary Data 5 Gene ontologies of brain disorder risk genes based on cMAGMA
Genes (46): ABI1, ADCY1, AMT, ASS1, AVPR1A, CACNA1B, CD8A, CDC73, CETN3, CHRNA1, CREB3L4, CTSL, DNAH7, DNAJC19, FGFR4, FOXP1, GLI1, HNRNPD, IGFBP5, IHH, IL33, IL5, KLHL8, MAPK15, MED1, MSX2, MYF5, NF1, PDE2A, POP5, PSMC3IP, RACGAP1, SCN2B, SKA2, SLC51A, SNRK, TBC1D8, TBX3, TH, THG1L, TIAM1, TSC1, TYMS, UBXN2B, USP18, USP45

Column: NIHMS1554664-supplement-Sup_DataSet_5.xlsx-GO_SCZ-Unnamed_137
Caption: top of the list by performing an incremental enrichment analysis (Methods, see Supplementary Data 4–**5**)  Supplementary Data 5 Gene ontologies of brain disorder risk genes based on cMAGMA
Genes (47): ANO6, ARHGAP19, C5AR1, CENPA, CHCHD4, CNOT2, CYP17A1, DNLZ, DOC2A, DROSHA, DYNC2I2, EHF, ENY2, ERCC5, FGF1, FGF2, FLRT3, FXN, GATAD2B, GEM, H2AZ1, IDO1, JAK1, KCNE1, KRT85, MARCHF1, MEIOB, NEIL2, NKX3-1, NPM1, PCYOX1L, PPP2R2A, PPP3CA, RIPK1, SCAF11, SIGIRR, SLC8A1, SORCS3, SOS1, TIAM1, TLN1, TOP2A, TRPV2, TRPV4, TSR1, USP22, VWA2

Column: NIHMS1554664-supplement-Sup_DataSet_5.xlsx-GO_SCZ-Unnamed_138
Caption: top of the list by performing an incremental enrichment analysis (Methods, see Supplementary Data 4–**5**)  Supplementary Data 5 Gene ontologies of brain disorder risk genes based on cMAGMA
Genes (47): ABI2, AKAP3, APPL1, CYP39A1, DDB1, DDIT4, DDR2, DLG2, DRD2, ELFN1, FAM20C, FMN2, GNAT3, IFI16, KNTC1, KRT7, LEF1, LRFN2, MDFI, MEIS1, MKKS, NFE2L2, ORC3, PRICKLE1, PTPA, RAN, RNF175, RPL10L, RPL23, RYR1, SERPINA12, SIPA1, SKA2, SLC39A5, SLC6A6, SOCS1, STAMBPL1, STAT1, TAF12, TARS1, TFAP2A, TMIE, TRAPPC13, WNT4, WRN, ZHX1, ZNF335

Column: NIHMS1554664-supplement-Sup_DataSet_5.xlsx-GO_SCZ-Unnamed_139
Caption: top of the list by performing an incremental enrichment analysis (Methods, see Supplementary Data 4–**5**)  Supplementary Data 5 Gene ontologies of brain disorder risk genes based on cMAGMA
Genes (47): ACVR1B, AIG1, ARL2, ATAD2B, ATP2A1, BARD1, BRAF, CDH5, COPS5, CPA3, EPHA4, FAM110C, FEN1, FEZ1, FIGNL1, GFPT2, GJC2, GTF2A1, HOMER1, HPGDS, ITGAV, KDM3A, KIF5A, KNTC1, LRP8, NAT10, NUDT5, PDGFRB, PGAM5, PKDCC, POU2F3, PPP3CA, PRKN, PTGDR, RARS1, RBCK1, RPL36AL, SCNN1A, SKP2, ST18, STXBP4, TARBP2, TFEB, TMBIM6, TXNDC5, USH1G, WNK4

Column: NIHMS1554664-supplement-Sup_DataSet_5.xlsx-GO_SCZ-Unnamed_140
Caption: top of the list by performing an incremental enrichment analysis (Methods, see Supplementary Data 4–**5**)  Supplementary Data 5 Gene ontologies of brain disorder risk genes based on cMAGMA
Genes (45): ADHFE1, ARFGAP3, ATP9B, BYSL, CACYBP, CARF, CCNYL1, CKMT2, CNTNAP4, DGKI, DLX2, ECT2, FAM110C, HECTD3, HEY2, HNRNPA1L2, HSPE1-MOB4, IDE, IRF7, KCNK4, KLHL1, MACROH2A1, MAPT, MELTF, MICU2, MYO5A, NFIB, POU3F3, PRDX3, PRKCB, PSTPIP1, RB1, RFLNB, RNASE2, RNF145, RYK, SIX1, SKI, TBC1D30, UGT3A2, USP8, VPS4A, WHAMM, WNT10A, ZMIZ2

Column: NIHMS1554664-supplement-Sup_DataSet_5.xlsx-GO_SCZ-Unnamed_141
Caption: top of the list by performing an incremental enrichment analysis (Methods, see Supplementary Data 4–**5**)  Supplementary Data 5 Gene ontologies of brain disorder risk genes based on cMAGMA
Genes (44): ABCC11, ARHGEF26, ATF2, BORCS5, CABP1, CACNA1E, CD300LF, CNTN2, COPS4, DHX9, DISP3, DUSP2, EDAR, FBXL12, GPM6A, IDH3A, IDNK, IHH, JPH3, KATNA1, LIF, MCCC2, METTL21C, MYO5A, NCBP2, NDEL1, NOTCH1, PGAM5, PRDM5, PRKCD, PRSS12, PTK7, RMND5B, RNASE6, RSPH4A, SIN3A, SLF1, SOHLH1, SRRM4, STXBP3, TBX1, TIAM1, TPM1, TRIM24

Column: NIHMS1554664-supplement-Sup_DataSet_5.xlsx-GO_SCZ-Unnamed_142
Caption: top of the list by performing an incremental enrichment analysis (Methods, see Supplementary Data 4–**5**)  Supplementary Data 5 Gene ontologies of brain disorder risk genes based on cMAGMA
Genes (45): ADGRG1, AUH, BNIP2, CEND1, CLSTN2, DNAH10, EIF5A2, ENOSF1, FBF1, FLNB, HOXD13, HUS1, IQGAP1, KIF18A, KLHL3, LEF1, LRRC51, MAK, MARS1, METTL3, MSH6, MST1R, MYO1E, NAA15, NCK1, NEUROG3, NOVA1, NRGN, PALM3, PSMC3, PTAFR, RGS21, RNF6, RRP9, RTKN, RYR2, SRF, SRSF4, TEX15, TPM1, UBB, VTI1A, WDR20, WEE1, ZEB1

Column: NIHMS1554664-supplement-Sup_DataSet_5.xlsx-GO_SCZ-Unnamed_143
Caption: top of the list by performing an incremental enrichment analysis (Methods, see Supplementary Data 4–**5**)  Supplementary Data 5 Gene ontologies of brain disorder risk genes based on cMAGMA
Genes (44): ABTB2, AEBP2, ARHGEF2, ASB15, BCAS3, CDC25C, CELF6, DNAJB9, DNM3, DPYSL5, ECD, FXN, GABRA2, GLB1, GLDN, HNMT, HPS6, ICA1L, IGF2, IL3, KCNB1, MYLK3, NKX6-2, NUCLEOLIN, PHF13, PLCL2, PLK1, PMS2, PSRC1, PTPN1, RYR3, SCEL, SCLY, SLITRK6, SPTBN1, TOPORS, TRIM71, TSEN34, TULP1, TWSG1, UNC45A, USP3, VEGFA, XPA

Column: NIHMS1554664-supplement-Sup_DataSet_5.xlsx-GO_SCZ-Unnamed_144
Caption: top of the list by performing an incremental enrichment analysis (Methods, see Supplementary Data 4–**5**)  Supplementary Data 5 Gene ontologies of brain disorder risk genes based on cMAGMA
Genes (43): AJUBA, APTX, ASCL1, ASTN1, CALM1, CASP4, CCT2, CDKN2A, CILK1, COPS3, CSF2, CTSV, DDC, DDX54, DHX38, DNAI1, FOS, GATA6, GTF3C2, HDAC1, HMGA2, JAM3, KCTD11, MAN2A1, MAT1A, MLPH, MYLK3, NALF1, PPP1R9A, PRC1, PTPRN2, RAB8A, ROR1, RPE65, RPS21, SEMA4D, SLC39A6, SPDYA, SPIRE1, SRR, STARD9, STOML2, USP6

Column: NIHMS1554664-supplement-Sup_DataSet_5.xlsx-GO_SCZ-Unnamed_145
Caption: top of the list by performing an incremental enrichment analysis (Methods, see Supplementary Data 4–**5**)  Supplementary Data 5 Gene ontologies of brain disorder risk genes based on cMAGMA
Genes (43): ACAD8, APP, ARRB2, ASH1L, BHLHE41, BORCS7, CCR6, CDC16, CDCA8, CERT1, CHAMP1, DDX54, EML6, EPB41, FBXO10, FEN1, FOXA1, GABRA5, LMBRD1, LRRK2, MSGN1, NKD1, NOLC1, NUMA1, PMPCA, PTPRK, RAB3GAP1, RIDA, RNASEH1, RPS15, SKOR2, SLC2A1, SMARCAL1, SORCS3, STIMATE, SV2A, SYK, TPPP3, TRH, TXNL4B, ZFHX3, ZNF148, ZNF675

Column: NIHMS1554664-supplement-Sup_DataSet_5.xlsx-GO_SCZ-Unnamed_146
Caption: top of the list by performing an incremental enrichment analysis (Methods, see Supplementary Data 4–**5**)  Supplementary Data 5 Gene ontologies of brain disorder risk genes based on cMAGMA
Genes (43): ADIPOR1, ADRM1, AGO4, ATP6V0B, ATP7B, CASP7, CFAP157, CIAO2B, CNOT7, CYP2A6, EPHA2, FAT4, HAND1, IGF2BP1, ISG20, LRP8, LRSAM1, MELK, NABP2, NOL3, PACRG, PDZD7, PFDN5, PGM2, POU4F2, PRC1, PRKCE, QDPR, RAB31, RPL39L, SERINC3, SFPQ, SLC25A27, SMAD3, SMAD4, SOS1, TLR9, TNNI3, TP53, TRNP1, WDR75, YAP1, ZFHX3

Column: NIHMS1554664-supplement-Sup_DataSet_5.xlsx-GO_SCZ-Unnamed_147
Caption: top of the list by performing an incremental enrichment analysis (Methods, see Supplementary Data 4–**5**)  Supplementary Data 5 Gene ontologies of brain disorder risk genes based on cMAGMA
Genes (42): ACE, APC, ARID1A, ARK2C, BHMT2, CARD16, CD3D, CHD6, DARS1, DGKI, DMRTA2, ENHO, ESPN, FOXK2, FRAS1, GRIN2B, GUCA1B, ISCA2, KALRN, KLHL35, LAMA5, LMO4, LYN, NFE2, NRGN, PCDH12, PIK3R3, POP7, PTGER4, RACGAP1, RAP1A, RB1, RRM1, RYR1, SFMBT1, SIK2, SPOUT1, TDO2, TXNL4A, UBE4B, WEE1, ZIC1

Column: NIHMS1554664-supplement-Sup_DataSet_5.xlsx-GO_SCZ-Unnamed_148
Caption: top of the list by performing an incremental enrichment analysis (Methods, see Supplementary Data 4–**5**)  Supplementary Data 5 Gene ontologies of brain disorder risk genes based on cMAGMA
Genes (39): ACMSD, ARHGEF2, AXL, BCL2L1, CALM3, CASQ1, CDC42BPG, CDX1, CENPF, CHRNB2, CLP1, CREB1, CXADR, DDX27, ESPL1, FADD, FARSB, IRS1, KCNB1, KIF26B, KLHL1, LATS1, LGR5, MZT1, NCOR1, NF1, NMI, NR4A2, P2RX2, PEMT, POC1A, PRCC, PRPH2, RAB13, RACK1, SEC11C, SMAD4, TRIM28, ZNF750

Column: NIHMS1554664-supplement-Sup_DataSet_5.xlsx-GO_SCZ-Unnamed_149
Caption: top of the list by performing an incremental enrichment analysis (Methods, see Supplementary Data 4–**5**)  Supplementary Data 5 Gene ontologies of brain disorder risk genes based on cMAGMA
Genes (41): ACOXL, BATF3, CCT8, CHUK, DMRTA2, DOCK7, FEZF2, HAX1, KRT71, LARS1, MAP2K1, MEIS1, MYO5A, NME5, NPR1, OTOG, P2RY6, PAFAH1B2, PCSK9, POP5, PPP1R9A, PSMB6, RAD9A, RNASEH1, RUSC1, S100A9, SF3B4, SH2B2, SMAD4, SS18, STAG1, SUN1, TNFAIP3, TTC23L, UBE2D2, UBE3B, UBE4B, USP44, WARS2, WNT5A, WRNIP1

Column: NIHMS1554664-supplement-Sup_DataSet_5.xlsx-GO_SCZ-Unnamed_150
Caption: top of the list by performing an incremental enrichment analysis (Methods, see Supplementary Data 4–**5**)  Supplementary Data 5 Gene ontologies of brain disorder risk genes based on cMAGMA
Genes (41): ABCC10, AHSP, ARG1, BORA, C2CD3, CCL19, CD53, CDC42BPA, CEBPG, CLASP2, CPNE1, DDAH1, DGLUCY, DYNLT2B, FGF7, GRM7, HAVCR1, HCRT, HES1, KIF3A, KMT2A, MUS81, MXD4, MYH15, NCF2, NFIC, P2RY1, PSMA5, RNF144A, ROR2, RPF1, SELENOS, SLC4A2, SMAD4, SNRNP200, SQSTM1, SUCLG2, SV2A, TIAM1, YTHDF2, YWHAG

Column: NIHMS1554664-supplement-Sup_DataSet_5.xlsx-GO_SCZ-Unnamed_151
Caption: top of the list by performing an incremental enrichment analysis (Methods, see Supplementary Data 4–**5**)  Supplementary Data 5 Gene ontologies of brain disorder risk genes based on cMAGMA
Genes (41): ANP32E, ATG10, BARHL2, BRIP1, CAMK2D, CAMK2N1, CARNMT1, CASQ1, CC2D1B, CCN2, CSNK1A1, DCP2, EBNA1BP2, EXOC4, EXOC8, FADD, GIP, HMGN3, HYAL1, IRGM, KIF15, LRP8, MAML1, MTOR, MYO6, NARS1, NCOA3, NEUROD2, OXSR1, PCSK6, PEX6, PIK3R1, PTK2, PYDC1, RAB5A, RELA, SIK2, UBE2G1, UBXN2B, USP21, WASHC5

Column: NIHMS1554664-supplement-Sup_DataSet_5.xlsx-GO_SCZ-Unnamed_152
Caption: top of the list by performing an incremental enrichment analysis (Methods, see Supplementary Data 4–**5**)  Supplementary Data 5 Gene ontologies of brain disorder risk genes based on cMAGMA
Genes (40): ADCY5, ARL6, BCL2, DBF4B, DDX46, DNAH8, ENDOV, FOXO3, FURIN, GABPA, GABRB1, GJD2, HJV, HTR5A, IFT57, IHO1, ITGB4, MAP9, MEGF10, MEIS1, MINDY1, MYO10, MZB1, NRG4, NSUN4, OPA1, PINX1, POGZ, RAB29, RPS9, SMC2, SOHLH1, TBX19, TICAM2, TRIM36, TRPV1, TYSND1, USP22, VPS4A, YARS1

Column: NIHMS1554664-supplement-Sup_DataSet_5.xlsx-GO_SCZ-Unnamed_153
Caption: top of the list by performing an incremental enrichment analysis (Methods, see Supplementary Data 4–**5**)  Supplementary Data 5 Gene ontologies of brain disorder risk genes based on cMAGMA
Genes (40): ABCC4, ADCY6, ADORA1, ALK, ARTN, BIN3, BTBD2, CALM3, CAMK2D, CARS2, CXXC1, DARS2, DGKI, FBXL2, FOXP1, GLYATL2, HORMAD1, KDM6B, L3MBTL3, MED20, METTL3, NPHP3, NR4A3, PGAP1, PLA2G1B, PSD2, PYDC2, RACGAP1, RNASE11, RORC, RPS27A, RRM2, SATB2, SLC2A8, SMAD4, SPMIP6, SUCLG2, TMEM208, XXYLT1, ZMAT2

Column: NIHMS1554664-supplement-Sup_DataSet_5.xlsx-GO_SCZ-Unnamed_154
Caption: top of the list by performing an incremental enrichment analysis (Methods, see Supplementary Data 4–**5**)  Supplementary Data 5 Gene ontologies of brain disorder risk genes based on cMAGMA
Genes (39): AGAP3, ANK2, ARNT2, ASXL2, BRAF, BRSK2, BSN, CAMK2N1, CELA2A, CPT2, DMRT1, EIF2B2, EPB41L5, GATAD2B, GRK7, GTF3C5, INSR, IPO13, JAM3, KALRN, KIF25, KIF27, KLF10, LHFPL5, LSM14A, MEIS1, MLH3, NPAS4, PSAT1, RMND5A, RPS21, SOX4, STARD13, TIAM2, TOP6BL, TSPAN5, UTP25, WEE2, WTAP

Column: NIHMS1554664-supplement-Sup_DataSet_5.xlsx-GO_SCZ-Unnamed_155
Caption: top of the list by performing an incremental enrichment analysis (Methods, see Supplementary Data 4–**5**)  Supplementary Data 5 Gene ontologies of brain disorder risk genes based on cMAGMA
Genes (39): ANG, ATP6V0E2, ATP6V1B2, BATF, BMAL1, CCNYL1, CHRNB2, COPS7B, DNMT3A, DPYSL5, ENDOV, EPHA2, FOSL1, GRIK2, GTF2F1, HPD, LUC7L2, MAP3K11, MBP, MEGF10, MICAL2, NFIB, NOTCH1, NUMA1, PARP1, PCSK9, POLR1G, PRKAR2A, RAB3GAP2, RELA, RHOQ, RPS7, SDS, SF3B6, SPATA19, SPHK1, STRBP, TRIP12, XRCC3

Column: NIHMS1554664-supplement-Sup_DataSet_5.xlsx-GO_SCZ-Unnamed_156
Caption: top of the list by performing an incremental enrichment analysis (Methods, see Supplementary Data 4–**5**)  Supplementary Data 5 Gene ontologies of brain disorder risk genes based on cMAGMA
Genes (39): ACVR1, ANKRD1, ATAD2B, BOLA2B, CCNA2, CDK5, CELF1, CNNM4, CTSK, CXCL14, DPCD, DYNC2I1, ELL2, EML5, ETAA1, FZD5, GLS2, GNAT1, IDE, KIF23, LONRF1, MAPKAP1, MED1, NIM1K, NKX6-2, NTRK1, PADI4, PDE12, PEAK1, RNF122, RPL38, SLC25A33, SLFN14, SNTG1, SQSTM1, SSBP3, TRMT112, TYMS, WNT2B

Column: NIHMS1554664-supplement-Sup_DataSet_5.xlsx-GO_SCZ-Unnamed_157
Caption: top of the list by performing an incremental enrichment analysis (Methods, see Supplementary Data 4–**5**)  Supplementary Data 5 Gene ontologies of brain disorder risk genes based on cMAGMA
Genes (39): ABRAXAS2, ADCY5, ADORA1, ALDH4A1, ATP13A4, CADPS, CATSPER2, CPSF7, CREB3L1, DENND1A, DLX2, EDEM1, EGLN1, FIBIN, GH1, GOT1, GSN, GTF3C3, HELLS, HMGA2, IFT57, KCNB1, LRIG2, MYCN, NHP2, NKX2-2, NOTCH1, PIP5K1A, POLD4, PTEN, RNF139, SH3RF1, STAT5B, TENM4, TMUB1, TSSK6, TUBGCP4, USP53, VEGFB

Column: NIHMS1554664-supplement-Sup_DataSet_5.xlsx-GO_SCZ-Unnamed_158
Caption: top of the list by performing an incremental enrichment analysis (Methods, see Supplementary Data 4–**5**)  Supplementary Data 5 Gene ontologies of brain disorder risk genes based on cMAGMA
Genes (38): BRDT, CADPS, CEP57, CLOCK, CRHR1, DRC9, ENY2, ERCC4, FBXL18, FGG, FLG2, GBA1, GEN1, GLUL, GNA13, HEATR1, HELB, INPP5E, ITGB1, KCNC2, MAX, MEI1, MFN2, MSGN1, MYBPC3, NCF1, PAXBP1, PJVK, PRIM2, RELA, SKP2, SPDYA, TLR6, TNK1, TRPT1, UROC1, ZEB1, ZNF622

Column: NIHMS1554664-supplement-Sup_DataSet_5.xlsx-GO_SCZ-Unnamed_159
Caption: top of the list by performing an incremental enrichment analysis (Methods, see Supplementary Data 4–**5**)  Supplementary Data 5 Gene ontologies of brain disorder risk genes based on cMAGMA
Genes (37): ACOX1, AKAP6, ANKRD1, BACH1, BTC, CALR, CIART, CIDEA, DGKZ, ERN1, ESRRA, FCF1, GABRB3, GEMIN6, GPX4, GRXCR2, HDGFL3, HNF1A, KDM3B, KIF11, MACF1, MTHFS, NAA16, POU4F2, PPP1R9A, PRKCD, PSMD1, PURB, RALY, ROPN1B, S100A7, SLC35D1, SYNPR, TEK, TNIP1, UBQLN1, ZHX3

Column: NIHMS1554664-supplement-Sup_DataSet_5.xlsx-GO_SCZ-Unnamed_160
Caption: top of the list by performing an incremental enrichment analysis (Methods, see Supplementary Data 4–**5**)  Supplementary Data 5 Gene ontologies of brain disorder risk genes based on cMAGMA
Genes (37): ADAM12, ADCY6, AMDHD2, ASIC3, ATAD5, AXL, CDC25A, DCTPP1, DNAH1, EGR1, EPRS1, FLG, HMBOX1, HTR3A, KIF20B, KIF7, KLHL12, MBNL1, MINDY3, NR1D1, OS9, PEX1, PLEKHG1, POU4F1, RALGAPA1, RCE1, RCL1, RPS3, SAFB, SAV1, SH3RF2, SMARCC1, SV2A, TBX3, TH, UCN, YES1

Column: NIHMS1554664-supplement-Sup_DataSet_5.xlsx-GO_SCZ-Unnamed_161
Caption: top of the list by performing an incremental enrichment analysis (Methods, see Supplementary Data 4–**5**)  Supplementary Data 5 Gene ontologies of brain disorder risk genes based on cMAGMA
Genes (38): ATP6V1F, BSN, CACNG2, CEACAM16, CLK2, ECE1, EPHA7, GAD2, GIP, HAAO, HECW2, IRF3, ITGB1, LEP, NCAPH, NEK4, NPAS4, OXTR, PCSK1, PLK1, POLE, POU4F1, PPA1, REG3G, RICTOR, RPL4, SEPTIN2, SOCS2, SREK1IP1, TAF5, TAGLN, TBC1D15, UBC, UBE2L6, USP15, WDR55, ZBTB7B, ZIC1

Column: NIHMS1554664-supplement-Sup_DataSet_5.xlsx-GO_SCZ-Unnamed_162
Caption: top of the list by performing an incremental enrichment analysis (Methods, see Supplementary Data 4–**5**)  Supplementary Data 5 Gene ontologies of brain disorder risk genes based on cMAGMA
Genes (38): ACTC1, ADCY7, AHI1, C8G, CDK5, CENPE, CIT, CNOT12, CSTF2T, CWC27, ELSPBP1, EXOSC8, FPGS, GMEB1, GPX1, GRB2, GRIK2, HOMER1, IDH2, INO80, MDM2, MKX, MYO1A, NR4A2, NSMCE2, PEX13, PKP4, PROX1, PRRT2, PTPN2, RPL15, SIN3B, SLIT3, SMAD2, TACR1, TIRAP, TSHZ3, USP12

Column: NIHMS1554664-supplement-Sup_DataSet_5.xlsx-GO_SCZ-Unnamed_163
Caption: top of the list by performing an incremental enrichment analysis (Methods, see Supplementary Data 4–**5**)  Supplementary Data 5 Gene ontologies of brain disorder risk genes based on cMAGMA
Genes (38): ABCA12, ARID1A, ARID5B, ATP13A2, ATP1B2, BAAT, BNC1, CCDC88A, CDK5, CEBPG, CHEK1, CLCF1, CRY2, E2F8, EFNA5, EGF, ERBB4, FABP1, FER, GJA1, HEY2, INO80C, KCNJ4, KLHL40, MAGEF1, MAP1A, NFIA, NT5C1B, OPTN, PGBD5, PSMD2, RNF2, SRP19, STRC, UCP2, USP37, UTP20, YWHAZ

Column: NIHMS1554664-supplement-Sup_DataSet_5.xlsx-GO_SCZ-Unnamed_164
Caption: top of the list by performing an incremental enrichment analysis (Methods, see Supplementary Data 4–**5**)  Supplementary Data 5 Gene ontologies of brain disorder risk genes based on cMAGMA
Genes (37): AKAP6, AMFR, BAG5, BAIAP2, BDH2, BPHL, CACNB2, CAT, CC2D1B, CD19, CLK3, DNAH6, DRAP1, DSN1, EGFR, GEN1, HSF1, KIF1C, MAPK12, MDM2, MYO5B, MYOG, OTULIN, PREX1, PTPRO, RB1, RIPK3, RNF111, RPLP2, SATB2, SEMA4C, SORBS2, SRSF12, TENT4B, VPS36, ZNF281, ZNF35

Column: NIHMS1554664-supplement-Sup_DataSet_5.xlsx-GO_SCZ-Unnamed_165
Caption: top of the list by performing an incremental enrichment analysis (Methods, see Supplementary Data 4–**5**)  Supplementary Data 5 Gene ontologies of brain disorder risk genes based on cMAGMA
Genes (37): ADAM17, AGRP, AJUBA, ATP8B3, CALR, CRTAP, CSE1L, CXADR, DPEP3, ECPAS, EGLN1, ELMOD3, EN1, ENO4, ERN1, FES, GABPA, GPR176, HCRTR1, HMGA2, KIFC2, MAPK7, NARS2, NOM1, NSG1, PEX2, RPS27, SAV1, SMYD3, TRIM24, TRIM72, TRMT1L, TSEN2, UBE2B, UBE2Z, UCHL1, ZHX2

Column: NIHMS1554664-supplement-Sup_DataSet_5.xlsx-GO_SCZ-Unnamed_166
Caption: top of the list by performing an incremental enrichment analysis (Methods, see Supplementary Data 4–**5**)  Supplementary Data 5 Gene ontologies of brain disorder risk genes based on cMAGMA
Genes (37): ACTN4, ALMS1, AMFR, AP3S1, BBS12, CAMK2N1, CCDC88B, CHRNA5, CSF1R, DST, F2, FABP3, GABRB3, GNG2, GTF3A, HESX1, KIF1A, KLF10, KYAT3, MAP3K5, MTERF3, NEUROG3, NOS3, NOTCH1, PAQR8, PCDH8, POU4F1, PRKCB, PSMA8, RPP25, TAF7, TGFB3, THRB, TOM1L1, TTN, USP20, XPO5

Column: NIHMS1554664-supplement-Sup_DataSet_5.xlsx-GO_SCZ-Unnamed_167
Caption: top of the list by performing an incremental enrichment analysis (Methods, see Supplementary Data 4–**5**)  Supplementary Data 5 Gene ontologies of brain disorder risk genes based on cMAGMA
Genes (37): ACTG2, ALDH7A1, ANAPC11, BATF, BCL2, CEP104, DDX19B, DERL1, EGR2, EPHB3, EREG, FZD7, GAS1, GHSR, GNA13, GRB2, HOMER1, HTR3A, IRAK4, JMY, JUND, KCNJ11, KIF3A, KIF5C, MTERF4, NLGN1, RAD9B, RCC1, RPS17, RRS1, SETDB2, SLC3A1, SMAD3, ST14, USP43, ZER1, ZNF148

Column: NIHMS1554664-supplement-Sup_DataSet_5.xlsx-GO_SCZ-Unnamed_168
Caption: top of the list by performing an incremental enrichment analysis (Methods, see Supplementary Data 4–**5**)  Supplementary Data 5 Gene ontologies of brain disorder risk genes based on cMAGMA
Genes (37): ASNSD1, BACH1, CCAR2, CCM2, DMRTC2, EDC3, EIF4EBP1, FAN1, FER, FKRP, FZD5, GPRC5B, GPT2, HELZ2, HEYL, HOXB8, HOXC13, IL33, LATS2, LCK, MAP1A, MBNL1, MED27, MTCL1, NPM1, OTUD6B, OVOL1, P2RY1, PSPN, PTPN11, PTPRK, RPL35A, RPL5, TNFSF10, TOP2A, WRAP73, ZNF689

Column: NIHMS1554664-supplement-Sup_DataSet_5.xlsx-GO_SCZ-Unnamed_169
Caption: top of the list by performing an incremental enrichment analysis (Methods, see Supplementary Data 4–**5**)  Supplementary Data 5 Gene ontologies of brain disorder risk genes based on cMAGMA
Genes (37): ADIPOQ, ASPG, C1S, CCDC63, CCT3, CDC42BPB, CHD1L, CKS2, CRK, EPHA10, EXT1, GABARAP, GATA4, GFRA4, GJA1, H2AZ1, HARBI1, HOXB5, KIF2C, KLHL40, NCAPD3, NDOR1, NLGN2, PDC, PIK3CA, PLAA, PPA2, PRRT2, RPS27L, SAV1, SH3RF1, SON, SSBP3, TAF4, TRMT13, UBE2Q1, USP25
